Paper: PMC6883845 (part 2 of 2)
Source: Rummagene, which extracts columns of genes from supplementary tables. Genes are given as human symbols even where the study used another organism, and not in the table's order.

Column: pnas.1914143116.sd09.xlsx-cluster_5_m_vs_p-gene
Genes (1042): TMTC2, RGCC, VEZF1, HLA-DPA1, DNASE1L3, HNRNPF, CALM2, MED29, SFPQ, SELENOM, RDH10, MT-CO2, HERPUD1, MAN2C1, GBA2, CD63, ZNHIT1, LRRC8C, PIEZO1, FAM114A1, HIPK2, EIF1, ABLIM1, BMP4, CDC50A, DPY30, MIDN, ATP5MF, RETREG3, EIF3I, CLTA, ANXA2, CASK, PGRMC2, FERMT2, CCDC90B, NSD3, PRCP, ZEB1, ARRDC2, YTHDF2, TMEM18, MAGI3, SMG1, ID1, TCEAL4, MT-ND1, GPX1, ATOX1, ZNF385D, TINAGL1, CD55, MT-ND4, SCARB2, LARP7, PLXDC2, CACYBP, CABIN1, KLHL2, TXNL1, RAB8B, CAVIN1, ZFP36L1, CCL2, ZNF503, PTPRM, DERA, RFX3, SF1, WIPF2, SMAD3, DEPP1, CD93, LDLRAD4, KLHL24, DUSP5, WTAP, EDIL3, POLR2L, ZFAND5, KBTBD2, FAXDC2, LHFPL2, H2AJ, PAPOLA, F2R, SNRPB, CXCL8, HMGN3, MIS18BP1, CTBP2, POLR2K, ATP6V1G1, RPS9, H2AZ1, EXOC4, IGFBP5, FDX1, CYP1B1, NFX1, ARHGEF3, WHAMM, EMC4, AKT3, EIF2S1, LRP6, ATP5PO, RPL11, RNMT, KRT10, HLA-C, RPL18, PRR5L, BCL3, RBIS, DYNLT5, STMN1, HEG1, CREBBP, H3-3A, MAFF, UTP23, LDHA, RREB1, RNF10, DNTTIP2, ING1, TCIM, TCF4, NPEPPS, PKN2, ZMYM4, DCTN1, LGALS3, RRAS, UBE2E1, DGAT1, ZNF280D, MPC2, TSPAN14, EIF3D, KLF3, RPGR, CELF2, F8, SNX5, PRRC2B, EMP2, ATP2A2, CLK1, MAPK3, ARL6IP1, KNOP1, SDF2L1, RASGRP3, RALBP1, A2M, UBXN4, METTL9, CHMP5, NRP2, SLC2A1, S100A16, CXCL12, SP3, AP3D1, SUCLG2, TMEM123, DICER1, MYL12B, PLEKHG1, PDK4, AHI1, DYSF, TINF2, PEAR1, ANO6, GNAI3, MRPL22, RPS6KA3, IDI1, COL8A1, GALNT15, ACADVL, CCM2L, EIF2A, SQSTM1, DECR1, CXXC5, BHLHE40, GSE1, MED13, FSCN1, EIF3M, TUBA1B, GCC2, IGFBP2, WDFY3, NFE2L2, PODXL, NUFIP2, GADD45GIP1, N4BP2L2, FMO2, BRD9, BTAF1, VGLL4, PXN, GADD45B, GAPDH, SNX17, VOPP1, MSRA, ABCD3, HLA-DMB, TXNIP, AKAP12, PAXBP1, EFNA1, CDKN1B, SLC25A5, GNAS, C7, COXFA4, SLC44A1, POLR3GL, HBEGF, EXOC1, ERAP2, PIK3CA, PUM1, SLC22A23, HNRNPA3, ODF2L, GDI2, CSRP2, CYB5R3, EML4, ARSD, CYP20A1, POLR1D, CTSL, DIPK2A, ZKSCAN1, JAG1, SRGN, ELK3, PRMT1, WARS1, PIM3, SLC6A6, BFAR, DPP7, ZNF608, UBA52, HSPG2, PHPT1, CD81, UACA, TMEM91, TMX1, NDUFS4, MPZL1, LIMS1, TIMP2, MAP1LC3B, PHKB, NMT1, ANP32E, RPA2, ERG, MECOM, ZNF43, PCDH17, IER5L, AKAP13, CPE, SEMA3E, HMBOX1, SRSF2, MLH3, SDF2, ANKRD28, EPRS1, SLC39A10, RABGAP1, ECSCR, SH3BGRL2, RBBP6, ZBTB16, NIFK, SPRY4, TMTC1, USP8, RPS28, C1QBP, VCAM1, PHC2, COTL1, FZD4, ATXN3, ZNF493, PRXL2A, KCTD12, GADD45A, TCP1, ICAM4, SIVA1, ZBED5, DCBLD1, VAMP8, WASHC4, BPTF, NUCLEOLIN, MPDZ, STC1, CAMK2D, ELOC, PGRMC1, CFAP97, PLPP1, AHNAK, CFH, CRTAP, COX8A, BBLN, PLS3, TBCA, CDC37, C2CD4B, OGA, IFI6, CANX, BCAM, PPP1R10, IRF3, AIP, CALR, SLC75A1, VWA1, PSMB1, SPEF2, HLA-DPB1, PRRG1, ATF4, PUF60, ELF1, CIRSR, TUBA1C, UBB, S100A6, DDX17, PLEKHO2, PTGDS, CST3, TM4SF1, SETD2, SMAD7, PMAIP1, CHD4, TXN, ICAM2, LXN, WBP4, ERMP1, EIF4A1, PNISR, NHERF2, FKBP5, SPG11, FOXL2, PRP4K, CTSB, LEPROT, COX7C, TMEM9, EIF1B, RAB3C, SEC11C, RALGAPB, IL15, PHIP, CIRBP, CNDP2, TIFA, AK1, SUMO2, HERC4, CDO1, SULF2, HEXIM1, PCMTD2, AKAP11, GNPTG, ZFP36, LARP4, RHEB, PLK3, MAP1LC3A, MT-CO1, JUNB, RB1CC1, PRKCH, NSMCE4A, HLA-DRB1, ITM2A, SLC12A7, GIGYF2, SUSD6, FCGRT, IFNGR1, ASAP1, NAIP, NDUFB2, TRIM33, FLVCR2, MGP, FAM76B, LRG1, CXCL1, IL33R, TMEM50B, PARP14, RBM8A, TAGLN2, PARVA, NUPR1, ECE1, MXI1, EDN1, PNRC1, KLHDC2, CCT3, ALDOA, RICTOR, RANBP2, NPM1, CLSTN1, FKBP3, RPL22L1, SIRPA, IGFBP6, DLG1, TNS1, IFITM1, STT3B, SLC25A37, TFF3, HPCAL1, DSTN, ARF6, SLC33A1, NEURL1B, CCDC69, MPRIP, TIA1, ARAP2, RPL27A, PDCD4, ACTN1, SATB1, EBPL, UBC, GFOD2, SSBP1, SAP18, CD302, RNF144B, PTPRN2, BAIAP2, TUSC1, TIMP3, MPZL3, DNAJB1, PDIA4, CEP112, CXCL3, SLC35G2, SMAD6, SESTD1, IL18R1, CCDC47, TMEM88, SLTM, COX6C, CCN1, S100A13, MT-ATP8, PJA2, MEF2C, PLIN2, DST, B2M, RELA, ABCG2, RHOJ, TNPO1, H3-3B, LDLR, SERP1, SMARCC1, ZNF207, HMGA1, CHD3, NARS1, TSC22D3, MPHOSPH8, SLC25A3, SERPINB9, ECH1, ATP5F1C, PIK3C2A, S100A10, NOTCH1, ZFP36L2, POLR2C, RNF115, C1orf21, GOPC, TM4SF18, HLA-E, PIN4, IER2, PELO, ESYT2, MEPCE, HNRNPUL1, CHST15, PDE2A, TSHZ1, DDX6, TNFRSF10A, TSPAN7, HADHB, SOX18, ACYP1, USP14, ATG5, PRKDC, HSPE1, H1-10, NRIP1, CD74, RAC1, INSR, MCFD2, PEAK1, TMEM14C, ADD3, VIM, CCNL1, MANF, PPIB, NFIA, DDX3X, PRDX6, PAK4, MRTFB, RBX1, NDUFA8, RBMX2, CTSC, MYH9, YWHAE, ZC3H6, SRSF1, CMC1, CTNNAL1, UBXN1, LEMD2, FNDC3B, DUS1L, SP100, PPP2R1A, PTBP3, RPH3AL, TMEM179B, LIMS2, TMEM256, SERPINB1, PRKRA, ITM2B, CFL1, PLOD1, RNF149, ALPL, HLA-DQA1, MTLN, MCTP1, CLDN5, SRSF9, ACVRL1, KRAS, C1orf54, PUS7L, IER3, ASH1L, ATP11A, CLIC2, CHST12, TXNDC17, KALRN, XRCC5, ZCCHC17, TMEM59, GLTP, CPNE2, LEF1, SRPX, PRPF38B, PGM5, ETS1, MYLK, CYCS, BTG2, HMGCS1, KDM5D, ACKR3, MID1, PSMA7, MATR3, PTTG1IP, CASP4, BEX5, TGFBR2, TRIR, BET1, EFEMP1, RAB11FIP2, HLA-F, P4HA1, TSPYL2, BIRC3, PTPRB, HLA-DMA, DDT, ERCC1, ACP1, CCDC85B, RDX, IGFBP4, SESN3, HIF3A, ELOB, DDX5, ABCA1, NME3, NR2F2, SOCS3, NENF, SELENOH, GPIHBP1, HSPA1A, UBE2Q1, MED4, PANK2, HLA-B, SAP30BP, ATP5MC2, PTGS2, KARS1, APPBP2, PDIA6, SGK1, IRF1, ADAMTS6, COX16, CTNNBL1, TUBB6, IFI44L, TNFRSF10D, ABCG1, HM13, JUN, FLNA, LMAN2, DNAJC8, MZT2B, TMED4, PMPCB, EHMT2, ELMO1, DCTN2, KLHDC10, IL4R, MKKS, PFN1, EP300, NONO, CSF2RB, THOC1, SPPL3, EGFL7, HLA-DRA, NEDD4, CDK2AP2, GMFG, DNAJC15, HNRNPA0, BIRC6, TSPAN18, RERE, TMOD3, ATL3, SRSF4, FOSB, C11orf96, ZCCHC24, NXT1, PSME2, B4GALT1, CHCHD2, TBC1D15, ARID2, CTSH, USP33, MRPS26, B4GALT5, SLC2A3, RNPS1, ILF2, RALY, FBLN2, VPS29, DUSP1, PLCXD3, MT1X, ITGA5, TUBB4B, SLCO3A1, ANKRD29, RND1, CCDC124, PRKAR2A, TRIM69, TIMP1, CPNE3, SMC1A, RAP1B, BZW1, SKP1, TMX4, BTNL9, POMP, ZNF267, CA4, PTGES3, IL33, HSPD1, MORC3, CDK6, SMG7, SEC62, HEBP2, YBX1, OGT, PIK3R3, CLEC2B, NDUFAB1, DYNLL1, ERP44, PDS5B, PKP4, CDH11, POLE4, FILIP1, RPS7, SEPHS2, KIF1C, CHD6, PREX1, PTPN11, YWHAQ, CD14, HELZ, SEC61B, ANXA3, MAT2B, MBOAT2, TGFB1, SVIP, FAM13B, TRIM5, MARCKS, MT-CO3, ZNF217, SERTAD1, GIMAP2, H4C3, TPM1, SMARCAD1, TUBA1A, CALCOCO2, FAM204A, HIPK3, PLEKHA3, CAPN7, SULF1, KLF10, AURKAIP1, CPSF2, CYTH2, CCL14, ALDH1A1, BMP2, UBE2S, RAMP3, MARCKSL1, ZMYM2, CDC42EP4, PLAC9, GATA2, IFI27, ENDOD1, TMEM70, ITGA1, ANKS1A, ACIN1, DNAJA2, IHH, MCF2L, UBR4, PSIP1, ANXA5, GIMAP6, COQ10B, RBL2, NRARP, LAMTOR4, ANXA1, SDCBP, ARHGDIB, ABCD4, SIK3, GTF2B, CRELD1, CCT5, ADIPOR1, PRMT2, CHD8, SOD1, MSI2, NFKBIA, IER5, CLIC1, ARF4, ZBTB44, ANGPTL4, MT2A, HYOU1, F11R, COX4I1, BTF3, PHF10, ZC3H11A, UTRN, COPS9, SRI, TSC22D1, ISCU, PPP2CA, SF3B6, DDX3Y, ARHGAP29, PABPC1, TECR, XAF1, PRR14L, ARID5A, THSD1, ATF7IP2, SMU1, NDUFA2, NCOA7, KIF13A, PQBP1, BCL10, MAP3K6, SOS2, SCP2, SPATS2L, SMIM10, CCDC25, PCBD1, ZFYVE16, TMEM230, FILIP1L, UBALD2, PSMF1, COX5B, ARAP3, ATF3, REV3L, UGCG, ACAP2, LSM2, APOLD1, DAAM1, HSP90B1, SYNPO, PSMA4, RPS4X, ITCH, RAMP2, ID2, ICAM1, DNAJB9, EIF6, OAT, BCAP31, HMGN1, BAG1, METRNL, CDK12, NDUFB11, DDAH2, SEMA6A, TRIB1, CP, ALDH2, PPP1R15A, MDM2, RAN, CA2, PSMA3, MAP4K4, EIF1AX, UQCRQ, CCNL2, MRPL14, RUNDC3B, IMP3, OSTM1, SETBP1, SLC2A4RG, RPL36AL, IL1R1, PCMTD1, NPDC1, NFAT5, TIPARP, DCP2, MAGED2, LYL1, KANSL1, DLC1, ARPC5, NTN4, BCL6, TFPI, EMP1, ABL2, DDHD2, GIMAP8, HIKESHI, PPP1R2, NDUFB1, TAMALIN, MRPL13, LRRC32, SPEN, LAMTOR5, NPC2, ZNF791, GABARAPL2, ARHGAP26, LBH, RASA4, KMT2E, PSMD4, TMEM150C, DNAJA1, LIFR, PLLP, ENY2, POLR2H, RAB14, AMD1, HP1BP3, MLLT6, SERINC3, COPE, SEC14L1, TRIM56, CMIP, PDCD7, COX7A2L, MMRN1, IGFBP7, PLAAT3, ST6GAL1, CCND1, CDKN1A, SUB1, PLSCR4, TPM3, EVA1B, ZNF644, MT-ND2, EXOC6, JUND, TUFM, STARD8, RPS4Y1, FAR1, TCEAL9, NDUFC2, ATP8B1, LRRC1, UBN1, FBL, MRPL51, BLTP1, GOLGA8A, HLA-DQB1, TGFBR3, ARLN, HSP90AA1, KSR1, FTL, SHPRH, GASK1B, ACAT1, DOCK9, CCT2, UAP1, UTP11, ADIRF, MBNL1, CD109, PNP, ST3GAL1, CH25H, GTF3C6, VMP1, XRRA1, PKN1, FIS1, NIPBL, PABPC4, PARP4, VSIR

Column: pnas.1914143116.sd09.xlsx-cluster_6_m_vs_p-gene
Genes (490): SKIL, RNF144B, UPP1, AHNAK, ITPKC, HSPA1B, EMCN, FOXF2, SPNS2, SYNM, SDC2, PTPRG, DNAJC1, BCAM, DKK3, BTNL9, CD81, B2M, DLL1, TLE4, ADM, BMP2, DDX3Y, SELENOM, CRHBP, ABCD3, EGFL7, DDIT3, ITIH5, PDCD4, PLK2, RNASE1, HEXIM1, POSTN, CLEC14A, SLC7A2, APOD, ATF3, GBP1, KDR, MT2A, CYP26B1, BCL2L11, NPDC1, FZD4, HLA-DQB1, VIM, PLVAP, FUS, PLIN2, TEX14, PSMB9, RSF1, NFKB1, IGFBP2, PGRMC1, ITM2B, HMGA1, MAP1A, RPS7, SEMA3D, NPC2, CLU, SESN3, SAT1, HMGN1, TNFSF10, FOXF1, IGFBP5, MXD1, UBC, EMP1, GEM, RASGRP3, CCND1, TNFAIP3, DNAJC15, DNAJB6, KLF4, HIVEP2, CDC37, CAVIN2, SELENOH, MCAM, ARL4C, RGS16, CREB3L1, VWA1, ITPR1, FKBP9, CCDC71L, CD14, MGLL, PHACTR4, BMPR2, ITPRIP, CSNK1A1, TGFB3, HSPA1A, CRIM1, HLA-DPB1, ALDH1A1, DNASE1L3, RBM17, VSIR, ARHGAP18, CPEB4, FLT1, REV3L, NAA10, NR4A2, CCL2, TRA2B, ACKR3, FAM204A, SPSB1, TIMP3, PRMT2, GLUL, AHR, CMIP, PLXDC2, HLA-B, NCOA7, ACVRL1, LRRC32, RPS4Y1, PPP1R12A, PPP1R15B, ZBTB7A, TM4SF1, ZC3HAV1, TCIM, S100A6, PRCP, SULT1B1, NFATC2, IGFBP7, CCDC85B, ADGRG6, CSF3, THBD, TXNIP, LY6E, KLF2, CD46, ACTB, THSD4, UBR1, PFKFB3, SPRY4, HPCAL1, NNMT, C1R, EPHX1, GFOD1, STC1, RORA, RTN4, DAD1, MEIS2, MAP3K8, IL1R1, ADAMTS9, UBR4, TFF3, LRRC1, CLIC1, DEPP1, ABCA1, CA4, GDF15, MT-CO1, FCGRT, PTPRB, EHD4, C1GALT1, NR4A3, CXCL1, CD151, FCN3, SOD2, FOXQ1, CLDN5, AKIRIN2, IL33R, NUPR1, SPARCL1, HLA-C, B3GNT5, SPINT2, ZNF331, SLC2A1, TNFSF9, IL7R, CH25H, SELE, IFI6, MT1X, H3-3B, NID1, ACOT13, GPRC5B, FAM241A, RCAN1, SPRY1, NFKBIZ, RND3, SRPX, EXOC3L2, CDA, CXCL2, GLUD1, TUBA1B, PCBD1, ARL5B, VEGFC, CPE, ITM2A, MT-CO3, SLC39A14, AHNAK2, ADAMTS4, ATF2, ITGA10, VAMP5, BGN, CP, SIK1, PXN, CDKN1A, ILF2, MGP, TSPO, THBS1, MX1, GPRC5A, HERPUD1, C1QTNF1, CERS2, HES1, TMEM88, LIMCH1, HMOX1, PTGDS, TNFRSF10D, PREX1, IFITM1, PLAAT3, VEGFA, ACTN1, PRMT1, HIVEP1, NR2F2, RAMP3, GMFG, NUDT4, IDI1, AR, INMT, CDH11, PHLDB1, HLA-A, USP9X, TSC22D1, JMJD1C, TRIB1, RAB3C, ALDH2, DDX5, RAMP2, C11orf96, GSE1, NHERF2, TSPYL2, LGALS3, COXFA4, ZNF267, NME3, RHOB, SERF2, JUN, ANGPTL4, ACKR1, TGFB1, PLTP, NAMPT, UQCRQ, PELO, SLC3A2, MT-ND1, FGR, VWF, MYL12B, LSMEM1, SEMA4A, METRNL, ANXA2, ANXA1, PIK3R3, ICAM2, ADAMTS1, SHROOM1, LAPTM4A, KLF9, ABCB1, DDIT4, PCDH11X, RASGEF1B, COL18A1, HSPH1, PDLIM3, RDX, DYNLT5, CLIP1, ATRAID, CA2, C1orf54, PCDH17, EGR3, FOSB, HLA-DPA1, ENG, SLC6A6, SHANK3, BRINP1, CD55, RIGI, C1orf21, CX3CL1, CXCL12, RGS5, SOX18, RAI14, HLA-DRB1, EMP3, BCAP31, CLEC2B, MTMR4, NINJ1, PERP, FN1, LEPR, IL1B, VCAM1, STAB1, ETS1, SMAD6, TPD52L1, POLG2, HSP90B1, ZNF385D, NRP1, DDAH2, HYAL2, ARRDC3, ZFP36L1, CHST12, SLC2A3, COTL1, PGM5, PKHD1L1, RASA4, MDM2, LDLR, PLAT, TNFRSF12A, CRYAB, HSPD1, BEX5, EFNB2, TNXB, PDK4, BCL6, CTSH, RABAC1, STK4, ADIRF, PLPP3, CD63, SMURF2, RPL36A, SLFN5, SERPINE1, HLA-F, TCF4, DOK5, FOS, STX12, EHD1, A2M, CXCL8, ABI2, RYR3, EIF3I, TNS1, KAT6B, TM4SF18, REX1BD, CEBPB, TBC1D12, TAGLN, TSPAN4, IGFBP4, PRDM1, ARLN, CD74, RDH10, PALM, RND1, POLE4, SOX7, NR4A1, CPM, POLR2L, ATP8B1, INSR, TMTC1, PHACTR2, CCL23, IL6, PLAC9, IER3, CYTH1, IFI27, SPARC, NRP2, GNAI3, LIFR, HLA-DQA1, CD109, CREB5, ELK3, NXPE3, HSPG2, CPVL, EML1, CSRNP3, CYP1B1, MT-ND2, CNDP2, ZFP36L2, AHI1, CST3, HMGN3, MT-ATP8, TINAGL1, IHH, ELL2, FNBP1L, PLAUR, CTNNAL1, ZNF800, HLA-DMA, DOCK6, ALDOA, VCAN, TMSB4X, LDLRAD4, HNRNPA3, GASK1B, HLA-DRA, PTGS2, SLC25A44, TSC22D3, HLA-DRB5, ABCG2, SPCS1, LTBP3, GTF2B, PSIP1, MT-ND3, CHMP5, SVIL, HIPK2, YBX3, PTGES3, PDE4C, CEBPA, SULF2, EGR1, UGCG, IL33, CA8, PAXX, FBLN2, SNX9, LEPROT, GALNT15, RGCC

Column: pnas.1914143116.sd09.xlsx-cluster_7_m_vs_p-gene
Genes (1433): XAF1, ZNF37A, COQ10B, GPRC5C, CREBZF, SH3RF1, SNRPG, NEK9, MAFB, WDTC1, RPH3AL, TPP1, MIF, CCDC90B, PIAS3, PLEKHO1, U2SURP, FAM76B, VCP, FIS1, SERTAD3, MAN1A2, SLC2A1, GIT2, DYNC1H1, MRPL52, LGALSL, IFI27, SRPK2, PRXL2A, ZNF331, SMG1, PPP1R35, MRAS, ANXA3, LEPROTL1, RDX, SPAG9, PROS1, WDR75, CYP26B1, ADCY4, PRRC2C, NPHP3, MTMR3, TMOD3, FCGRT, SIK1, NDRG1, PKP4, F8, RELA, CSNK2A1, CSRNP1, CDKN1A, SRSF3, ITM2B, ZNF91, RNF145, RHOB, GABARAPL2, HSPA1B, FTL, ARAP3, MPZL2, SOCS1, GRB10, HSPA5, ASXL1, WDR74, ZC3H12A, NASP, PPP1CC, MT-CO2, CLPTM1, PTPRN2, PMS1, BZW2, TUBA1A, ABHD3, SEMA3F, TGFBR3, FOSL2, PTGDS, PROCR, OSBPL8, RPL36A, CLTA, MRPL36, SBF2, NSFL1C, CIRBP, COX17, EID1, TRIM44, CSGALNACT1, ALG5, LHX6, HSPD1, KATNA1, SDC2, DDX60, KIAA0319L, QSER1, IER3, NUDT5, PPP3R1, SOX18, MGST3, XIAP, ICAM4, STAB1, PSMC2, CD34, TBXA2R, RNF167, IGFBP7, GNAS, THSD7A, SNAI1, USF3, TMUB1, GPN3, FKBP5, VIM, NPDC1, MANF, PALD1, MT-ND3, P4HA1, MYEF2, DNASE1L3, CRLF3, CTNNAL1, MRPL32, DCTD, EMC10, HERPUD1, HLA-DPA1, SOCS4, PTPRB, STMN1, ICAM5, HIPK2, FOS, SLC35G2, C1orf54, HPCAL1, ZNF143, RNH1, P4HA2, SAP30, ZCCHC17, JUND, DOCK6, CXCL2, KLF7, BASP1, KRTCAP2, PHC2, RBM6, MT1M, COMMD6, SRRM2, SH3RF3, IER2, CCDC71L, NHLRC2, BTF3, COPB2, NAV2, TXNIP, TMEM43, MGP, HDGFL3, RPL3, ASPSCR1, TMPO, NIN, BDP1, APLP2, BRD9, IL18R1, LGALS1, NQO1, NEMF, RPL35A, CRHBP, EIF2AK2, LACTB, SDHC, ADIPOR2, HLA-C, SDCCAG8, CD300A, RHOC, CC2D1B, UQCRQ, MARCKS, DDHD2, FAM107A, MT-ND4, DYNC2H1, ECI2, GAS6, CSRP1, ADAMTS9, ERAP1, TMEM150C, SH2B3, PRDX4, HIF1A, MAP1LC3B, SMU1, SQSTM1, RPL22L1, HLA-DRB1, RBM7, MYCT1, PGS1, ETS1, UGGT2, SLC14A1, NCOA7, ASS1, S100A9, FAM120B, ARCN1, HSPE1, MCL1, CD81, OSMR, CD52, RAB11A, SULT1B1, PAXBP1, FOXO1, NDUFA12, ADAM17, CFI, PHC3, MICALL2, COG3, MT2A, VPS13C, PTMA, PA2G4, CCND1, TLR4, ARL5A, MCFD2, DNMT1, CDS2, TNFRSF10D, KEAP1, MRNIP, VAPA, WBP4, SIVA1, SGK1, VGLL4, SLC25A5, ARHGEF12, ANGPT2, NDUFAF3, NDFIP1, DPYD, MEAF6, NKIRAS2, H2AZ1, CUL4B, ARHGEF7, TMEM135, MACF1, ZNF292, UHMK1, SOX4, CUTA, NUPR1, ARL2, ZMYM6, CENPC, UNC5B, FRG1, AIMP1, FMNL3, LMBRD1, CLEC2B, ATG101, LMTK2, TCIM, ZFAND2A, DNAJB2, RPS12, OCIAD1, FKBP4, IGF2R, RBFOX2, MBD3, MYL12B, RPL35, SUMF2, ROBO4, MYO15B, EEF2, GGPS1, FCN3, CFLAR, KCNJ2, NOL8, FOXQ1, HEXA, RPS9, UQCRH, PCDH10, TMEM168, NDUFA8, COASY, TTC14, CSF3, LBH, DNAJC2, TIPE1, LAMA5, CEP192, HSP90AA1, LIMK2, RAC1, HERC1, SHANK3, PARP14, KLF4, ARSD, BCAP29, CFDP1, ADAMTS1, MBNL1, SPARC, IER5L, DESI2, TMEM126B, CTDSP1, SPRED2, C11orf96, TAMALIN, NUDT4, SEC11C, BHMT2, RPS4X, SRSF1, EIF3B, ADRM1, ZBTB7A, EHD4, SETD7, FMO3, MAPK1, NOL4L, NOTCH4, WBP2, JMJD8, NDUFC1, AP2A2, SENP6, FHIP2B, GFOD2, SEMA6A, FLT1, GRK2, RNF216, ZNF680, TCERG1, STK38, PDLIM5, ATL2, DYNC1I2, CDC34, REX1BD, TMA16, NDUFA3, SPTLC2, ANKRD36C, RPS6KA3, HLA-E, PIM3, JUP, TMEM88, GTF3C1, MOAP1, IFRD1, TSPYL2, OSTF1, RNASE1, FAM89B, BAMBI, DBNL, RPS5, PERP, EMP3, TAF9, CD55, IRF2, POLR2L, PDGFB, KLF11, KRAS, CCDC68, RASSF8, ATP5PF, CCL14, KIAA2013, TNFAIP8, COX6C, GALNT15, KRT19, ACAP2, ARPC3, SHROOM1, ALPL, PLS3, YPEL5, TNFAIP3, RPA3, MRTFB, HSPA1A, ETFRF1, PRRC2A, ARHGAP4, RAMP3, F11R, CXCL1, PHLDA1, PBRM1, KNOP1, CCDC85B, GTF2B, IDI1, WIPI1, YTHDC2, ARGLU1, RTF1, ITIH5, AEBP2, TGOLN2, UBE4A, PLK3, ID1, RELB, MRPS16, SP3, SNAP23, AKIRIN2, PTPN14, SRSF11, NHERF2, PIK3R3, TSC22D1, PARP4, MT1E, USP22, ACTG1, TCTN3, SDCBP, MRPL33, FAM111A, LEPR, NDUFA1, PQBP1, CALM2, POLR2J, TMEM219, RILPL1, ESAM, BTNL9, VCAM1, CD99, KHSRP, TBX3, SMAD4, ACOT13, TNFSF9, ATF3, SVBP, FOLH1, DYRK1A, TIMP3, RABL6, FZD4, GBP3, TCEAL9, CPLX1, IFNAR1, NOSTRIN, CYYR1, IRF2BPL, HM13, EVI5, MT-CO1, BPTF, SPRY1, HES1, MECOM, FLNA, NF1, WASHC4, TMF1, ZNF117, ATOH8, BMP2, BAG3, BST2, VRK3, FBXO25, ERICH1, PRKX, C9orf78, SCUBE1, TFF3, SYNJ1, SH3BP2, ZZEF1, OTUD5, TNFAIP2, ZHX3, NBEAL2, LDLR, ESYT2, FAM204A, ATP5MC2, HEG1, FSCN1, AKT2, ERI3, TSC22D3, BACE2, PMF1, XBP1, TIMM8B, PLAAT3, NFASC, HPRT1, FBXO9, BAG5, ANKRD26, RIOK3, SAV1, STING1, NID1, TPBG, SEC24A, KDM4B, KLF10, KMT2C, SELENON, NFE2L2, TMEM255B, PDLIM7, SCARA5, SETD5, HSPB1, PTPRM, DCTN2, GPCPD1, ZMIZ2, AMOTL2, NIBAN1, POLK, DEPP1, MAGEF1, RNF144B, TBCB, CNOT2, CPNE3, UBR2, AUP1, PLXDC2, RGCC, HOOK3, ACKR3, ABLIM1, SERTAD1, CXCL8, SH3KBP1, COPS2, NAP1L1, IRF1, RPL27, PEPD, MEF2C, HNRNPF, ARLN, TBCD, DDX27, TRIP11, MIS18BP1, NUAK1, DCTN4, RPS23, TRMT112, TINAGL1, KIAA1549, JUN, IRX3, DDX5, KCNK6, ORAI1, SEMA6B, CD46, SLC71A2, NUMB, B3GNT5, DHRS4L2, BRD10, CDKL3, VIPR1, WDR26, MICOS10, EPS15, OST4, SNTB2, GAPVD1, TCF4, GTPBP6, C2CD4B, CCND3, MPHOSPH10, ECE1, CMTM8, SPR, HMGA1, CHCHD2, ANP32B, RXRA, SMC5, CIAO2B, GJA1, HNRNPM, ARFRP1, FOSB, SERPINE1, ODC1, TPM3, UNC13B, DTD1, ATOX1, XPA, SKP1, HELZ, CYSTM1, CD320, ACTR3, PRKD3, FOXF1, WDR7, NOL7, PSME1, PDK4, GIMAP7, ARMCX1, VWA1, TCF7L1, IL15RA, ISLR, ARFGAP3, EFNB1, IFFO2, MAP4K5, MARCKSL1, RAI14, MLLT6, EXOC3L2, GOT1, PCF11, GIMAP8, FHIP2A, SKIC3, ACO2, IQCK, SLC35F6, PRKAB1, TP53I11, ZBTB41, ICE2, TRIM56, ABCG2, ITPRIP, LSMEM1, CFL1, DYNC2I1, GAPDH, SKIL, COX5A, PLSCR4, CDC37, LEPROT, MT-ND6, SMAD6, DDIT3, PDCD5, MT-ND1, RPS20, HNRNPA1, SLF2, ARB2A, PDE2A, SEMA3G, PLAUR, SF3B6, SLC44A1, SH3BP5, ZNF146, PPP1R16B, SLC25A6, MT-ATP6, RAB9A, CDH2, PRDM1, SPAG7, NKTR, MYH9, PPARA, DST, PTP4A2, MT-CO3, SMCHD1, ARID5A, UBA3, DDX17, MT1A, NME3, PPP2R3C, VPS53, PCDH17, SEC14L1, PIEZO1, DRD4, ALDOA, SLCO2A1, PDS5B, UVSSA, RABAC1, CMIP, CALCRL, IL32, SUMO1, RPL12, S100A6, ANKRD50, TRIM28, ACAA2, SLC26A2, EDF1, S1PR1, CHD7, ZMYND8, PDXDC1, SDHAF2, PIBF1, IL33, DMTF1, ARFGEF1, MRPL13, WIPF2, IL33R, GRSF1, S100A11, SRSF9, SELE, LCAT, YWHAG, UBE2E3, UBB, LARS1, B4GALT5, ATP5F1C, PRSS23, MLF2, CST3, CDKN2AIP, EPN2, RASA4, GALC, BSG, PGM2L1, COL18A1, TCF12, CCDC85A, TRIB1, PTPRE, ARHGEF28, OSBPL1A, LRRC1, KAT6A, CANX, CDK5RAP3, LRP6, PON2, SELENOM, USF2, TNS1, ARRDC3, INSR, EDNRB, AKIRIN1, CACNA2D1, STX16, SH3BGRL3, MTURN, SEC23IP, FLNB, YBX1, SOCS3, STARD7, RRN3, ATF6, THAP1, CHST15, EIF1B, KPNA6, LSM5, CX3CL1, RAPGEF2, HLA-DQA1, LAMTOR5, PAN3, DSTN, BAG6, ADGRF5, MSI2, MEDAG, RBM8A, VSIR, ID2, MSX1, ISCU, USP34, SQOR, UBC, CAV2, SPSB1, SERPINB6, TMEM259, ODR4, OPTN, NRP2, ATP6AP2, CLIC3, SLC40A1, LIMA1, ERH, USP8, CAND1, KCNE4, EIF4H, PPP1R13B, RMND5A, IDH3B, RANBP1, H1-2, DDX3Y, SMOC1, BCL2L1, YIPF6, KCTD9, PARP9, HSPG2, DNM3, LONP2, ANKRD37, OPA1, SLC16A6, PSMD2, INPP5D, MCF2L, SET, APLNR, DCP1A, DLC1, SELENOH, NRDC, B2M, ABLIM3, LRATD1, ZFYVE21, SUGP2, AR, CA4, NAPA, MRPL23, EHBP1L1, HLX, NCOR1, MAML2, TMEM204, UBE2D3, ZFP36, PHACTR4, ADM, NLK, HYAL2, NOVA2, SNX13, ANKS1A, PTER, UFC1, PTDSS1, PPP2R5B, DOCK9, RALGAPB, CYP1B1, MGLL, PLLP, NOX4, NFKBIZ, IGFBP4, SSBP1, BOD1, PPM1F, ITGA1, FZD6, RAB13, FNDC3B, MANBAL, SNRPB2, BMP2K, ATG2B, SYVN1, HMGN1, CNIH4, KATNBL1, COTL1, SMIM26, RHEB, H3-3B, PHKB, CXCL12, ARHGAP18, UBE2R2, MRPL57, SLC1A1, S1PR3, PALM, PSAP, NOTCH1, SYNPO, COG2, CD93, PGAM1, SYF2, IGFBP3, PLOD3, URI1, EMD, COX8A, TBCA, PGGHG, ASXL2, CYP4B1, PTPN12, ARPC5, CAMLG, MEIS2, ADIRF, SMAD7, RAB18, CD2AP, GADD45B, MT-ND4L, EGR1, SH3BGRL2, XPO1, ARSB, DCHS1, SNRNP200, COPE, ALS2, FUS, PXN, SLCO2B1, CEBPA, RPGR, KLF2, CHD8, WDR54, CTSD, LPCAT2, SDCBP2, LRG1, CTSL, THBD, STRN, FNBP1, RESF1, NIPBL, BCL7B, ABCG1, H3-3A, PCBD1, AK2, SLC25A20, SIX3, LRRC32, FH, SECISBP2L, ARHGAP31, ARHGAP5, SLC41A1, TFG, ATP5F1A, DHCR7, ISLR2, CFH, GUK1, TBC1D2B, ABHD5, LRRC59, PREX2, IER5, RBM33, SYT15, PKHD1L1, PPP1R15A, TMCC3, ARHGAP29, NDUFS5, ACKR1, TMT1A, MED21, ISG20L2, STARD8, ENPP4, RAN, PRKAR2B, EFEMP1, JUNB, MZT2B, NAIP, DLG1, PRTG, LUC7L3, COPRS, GSN, HDLBP, SH3BGRL, LMO2, KANSL1, TIPARP, TMEM165, INHBB, ERO1A, CTBP2, LGALS3, FYTTD1, MT-CYB, COX20, ARF4, DENND11, ANKH, SCML1, SPRY4, MTSS1, HIF3A, H2AX, TSPAN12, APBB2, RAPH1, MBTPS1, TSPAN13, CD151, UBXN7, CPD, BBLN, COX7A2, SMIM7, MXI1, RNF168, AKT3, COX14, PPP1R13L, UBXN1, IPO7, ZNF791, RAPGEF5, CD1D, ADGRL4, CYCS, MAGED2, USP48, LRRC8A, VAMP4, EXOC3, CPEB4, TFPI, LEF1, TUBB4B, PLOD2, RAMP2, PML, ECSCR, IVNS1ABP, HECA, TMEM230, CFAP97, NUCLEOLIN, XRRA1, TOMM20, ZNF160, IK, IFI44L, SHLD2, LRMDA, TGFBR2, ARL8A, PER1, DDX46, UBALD1, SLC39A7, CLIC1, GOLGA8A, CHURC1, COXFA4, CELF1, LDB2, STT3B, CYB5D1, IL4R, SLC25A37, SERPINB1, ZNF808, NUS1, CDC14B, CCDC186, PKD1, SACS, GDAP2, SLC25A4, TAF7, OAZ2, MAP3K6, OGA, CPE, NBAS, GALNT1, SDHD, VMP1, AKAP12, MRPL14, AMD1, ICAM1, HLA-B, COL8A1, SGIP1, ECHDC2, DNAJA1, SEC61G, TNFRSF1B, CERK, ITPR2, BAZ2B, UBL5, ST6GALNAC3, HMGN3, SYNRG, IFT52, DNAJB1, ITM2A, NDUFB2, KALRN, MRRF, SLC20A1, ZNF532, CYP4V2, KDM4A, SHPRH, TRPC4AP, FLRT2, STOX2, VAMP5, ATP6V1F, PRRC2B, FNBP4, DENR, PPDPF, GSPT1, KLF13, CTSH, SMC2, STIM1, APOL3, CALU, USP37, RAP2A, IL1B, PRP4K, CLEC1A, ITGA6, ZBTB44, MOB1B, HLA-DPB1, CLSTN1, BLTP1, PIK3CA, MATR3, RND1, ZMYM4, ZBTB8A, GPRC5B, IQGAP1, ST8SIA4, CA2, SAT1, SPCS1, DUSP5, RBP1, PAN2, RBM15, DPP8, SRSF2, SEC61A1, CD74, AEBP1, RFTN1, PPP1R2, SFPQ, HSP90B1, VAMP7, TUBA1B, TAX1BP3, CBLB, TXNL1, SAR1B, EIF2S1, C1QBP, TIMP1, ZC3H15, ERAP2, ADAM15, YWHAE, CCL2, IGFBP5, CEP44, HNRNPA3, CDV3, APOD, MT-ND2, CDC42, RORA, ANAPC5, TPD52L1, P3H2, TLE5, PHACTR2, CD40, TUBA4A, IQSEC1, ATP5MG, HSPA12B, LRP11, EGFL7, NRDE2, CPQ, TM4SF1, PHYH, DGKH, PLVAP, MAPK12, HLA-DRA, WNT2, PIGF, HK1, AHNAK, ARHGAP26, ADGRG6, FKBP11, PLPP1, TSPO, NCKAP1, SLC41A3, PACS1, BIRC6, SETX, FZD8, CDC42BPB, SBNO1, GIPC1, TPI1, PPA1, TIE1, FKBP1A, FLT4, BTBD1, ATP5PO, SUMO2, TRAPPC4, PPP3CA, CCNL1, UGCG, RBM12B, SPINK5, ZBTB16, SPARCL1, SLC33A1, MIDN, KMT2A, ZMAT2, TMTC1, KDELR2, ELP2, LTAP1, PRCP, VPS36, UBA52, PRPF40A, NPC2, ABHD6, CETP, NFKBIA, CLEC4E, LEMD2, IGF2BP2, ELOVL1, PTBP3, SMTN, IFI6, NUMA1, TANC2, FANCL, FILIP1, ZC3HAV1, HEBP1, CHST12, KDM5A, SULF2, MALL, CRELD1, ABCA1, SLF1, SCAMP3, FGF2, MLLT10, BEX4, IDS, PDE4B, CD63, SDF2L1, C14orf119, BHLHE40, HERC2, MT1X, ZFAND2B, RYBP, BTG2, PTGR3, PAM, MMRN1, SLC6A6, KIF1C, EIF1, GALNT18, PIAS1, SCAPER, EZH1, REV3L, PNRC1, DCAF10, MEF2A, MDM2, TAF10, STC1, ADD1, MAFF, GOLM2, NDUFB7, ID3, CD9, ABL2, SART3, NXPE3, USP14, PPP6R3, OTUD7B, BCAR3, MTMR6, PMEPA1, ABHD2, H2AC6, FAXDC2, EGLN1, NRBP1, NSD1, EDIL3, GLG1, B4GALT1, DPYSL3, LAPTM4B, SNRPB, ADAMTS4, DYNC1LI1, RBMS2, CD14, WFS1, PRX, SRCAP, CCN2, VBP1, RNF220, OGT, SEC13, CLCN7, SLC12A7, KAT2A, ATF4, CP, RILPL2, SNX2, DUSP7, FMO2, GABRE, MYO1B, WNK1, EML1, NR4A1, SYNE1, LDHA, PDE7B, PNISR, SPOCK2, F2R, AVL9, CNN3, ITGB5, VAMP2, NETO1

Column: pnas.1914143116.sd09.xlsx-cluster_8_m_vs_p-gene
Genes (601): LTC4S, CYB5A, RPL24, C1orf21, RPS18, LLPH, PDGFB, LRG1, DLL4, NME1, RPL21, EMCN, GLUD1, TIFA, GLUL, LTBP4, RPS6KA2, CMIP, MRFAP1, LIMS2, HSP90AA1, RPL38, TRIM69, TLE5, OPTN, BLTP1, EFNB1, HLA-DPA1, VCAM1, BRD3, IGF2, P4HB, METRNL, EMP1, ICAM4, FLVCR2, TGM2, OMD, CFAP36, MMRN1, MRPL52, EDNRB, S100A10, THBD, CALCRL, RUNX1T1, DSTN, PLCXD3, ANXA7, RYR3, RPN2, NICOL1, POLE3, PLSCR4, DDX17, LGALS3, PDIA6, CFDP1, HMGN3, CFLAR, RBFOX2, SLC1A4, YME1L1, SSH1, AZIN1, PBX2, EIF3B, HSPB1, B3GNT5, HACE1, USP48, PRMT2, TMEM100, RASSF4, GJA1, MEIS2, ARHGEF10, MGLL, PSIP1, FAM133B, RPS24, SMC4, CXCL12, YWHAH, PCBD1, CLDN11, PLLP, GIMAP5, HYAL2, RPS12, HSPA1B, SERPINB1, PERP, SRSF2, RPS2, HSP90B1, TUBA1A, ARHGAP29, RGCC, ATP6V0A1, HES1, TRA2A, C2CD4B, MT-ND1, ATP13A3, TCF4, H4C3, UGCG, B2M, AQP1, NRARP, CYP1B1, TINAGL1, TMSB10, SWAP70, ITM2A, DDAH2, ARID5A, LDHA, GADD45B, RPS10, TCIM, CLDN5, GTF3A, SLC2A3, MCF2L, RRAD, SRPX, PDIA4, EIF1AX, RPL37A, SLC14A1, SPCS3, PSMB9, ABHD5, EVI5, ERAP2, PLAC9, ZNF274, MMRN2, MARCKSL1, MFAP3, RPL32, JAG1, CITED4, PDLIM3, HSPG2, CDC5L, DAB2, ICAM1, HYOU1, KCNJ2, HEY1, H3-3B, ARID5B, NFIB, ZBED6, SLC2A1, NPC2, PTGDS, ABCG2, FAM107A, NSA2, LYL1, IFI27, CD9, BZW1, KATNBL1, CHST12, ITPRIP, SELE, POLE4, LIMA1, GATA2, CRIP2, KDM6B, PTGIS, GOLGB1, RAC1, SELENOW, DNAJA1, OCIAD2, MT-ND5, OAZ2, RND3, CCT4, GUCY1A1, RPL41, RPL36, UBR3, INTS6, ANKRD29, WWTR1, JUN, VEGFA, ARHGAP5, ARF4, SKIL, PRDX6, STMN1, RPS21, STX12, CXCL3, RAMP2, NFKBIA, CAVIN2, TNFAIP2, CELF1, LTBP3, RAB2A, IL6ST, NHERF2, FAM167B, PLK2, ETV6, TNS2, FGL2, ATP11C, THOC2, CDKN1C, AFAP1L1, SPRY1, MCTP1, DNASE1L3, CD81, RPS26, PTPRM, MAGED2, EFCAB14, LGALS1, RPL17, FMO2, EGR3, DST, CAV1, SOX4, GRK5, ASXL1, CLIC3, IL6, SNX3, ARL6IP5, ARHGAP26, RPL35, ECSCR, TSPAN13, ADAMTS9, EIF5A, SERP1, TOPBP1, HNRNPA1, CYP26B1, CXCL2, LDB2, TMED10, ANXA3, ATF3, SRGN, C11orf96, HIPK2, IQCN, VEGFC, PNRC1, HPCAL1, ARID4A, INHBB, TRIB1, IER3, JUNB, MEF2C, FBLN2, FUS, CCND1, CYBA, GNAI3, ENG, SGK1, CALM1, NOSTRIN, ABL1, RND1, FILIP1L, CLEC14A, IGFBP3, SEMA6B, VCP, RNASE1, ATP8B1, CLDN10, MT1A, ADRB2, HNRNPU, ANKRD10, ESAM, SMAD6, ABLIM3, EIF1, CYB5D1, MT-CO1, FRY, HSP90AB1, CRIP1, OGA, CALR, DUSP6, RPS4Y1, GGPS1, IK, DOCK6, ITPKC, S100A6, FMO3, CCNL1, STAB1, TMBIM1, LACTB, TIMP1, PCDH9, BANF1, GJA5, TMTC1, SOX18, RALB, CTSC, PHC2, HLA-DQB1, MGMT, MT-CYB, EEF2, IL3RA, ELK3, IGFBP4, TSPO, HSPD1, BIRC3, AKAP12, ARRDC3, PRKAR1A, DDIT4, DUSP23, SYNPO, EDN1, RPL36A, MAP3K8, CPEB4, ARHGAP18, IL1B, FBLN5, NOTCH4, SLC25A6, PLXNA2, CPD, HSPA1A, RRAS, MRC2, IRF1, JAG2, TGFBR2, SLC12A2, STX11, LUZP1, PRXL2A, WDFY3, FAR1, BCL2L1, MANF, RBP7, MRTFB, MMP28, DICER1, HSPE1, P4HA1, MYL12B, ADM, EFNA1, CTSH, PDIA3, SDF2L1, TTC14, SOCS5, SH3BGRL2, ELF2, LDLR, CALM2, RPL28, RPL14, PIK3C2A, NDUFC2, HRCT1, TSPAN2, MXRA7, RPL12, BMP6, ANXA1, ANGPTL4, SLC6A6, ATP6AP2, UBE2G2, ADD1, SELP, CCL14, CSGALNACT1, FAM3C, IGFBP2, CNRIP1, SIK1, ARHGAP20, RPL37, ATP5MG, RPL4, PTGS2, ANXA2, BST2, TM4SF1, RPL31, KRAS, OGN, EXOC6B, A2M, ENTPD1, KMT2E, PI16, MMP2, PHF10, RBPMS, EDEM3, HES5, AHNAK, LAMA5, CRIM1, CANX, VGLL4, IVNS1ABP, CIRBP, PDZD2, UGGT2, PPP1R15A, PIK3C2B, IGFBP7, ADCY4, POMP, SAV1, SULF2, FKBP4, SNCG, ITGA10, ARL5A, FOXN3, YPEL2, GSN, MBNL1, JMJD6, SLC45A4, IFRD1, NFKBIZ, SRSF7, NUCB1, WDR74, RPL39, NUDT4, RPLP0, RPS29, PSAP, SSR1, NRP1, ENPP4, STARD8, FKBP1A, CLK1, JUND, RPL5, LMAN1, GRAMD1A, INSR, PDCD5, COL8A1, RASL11A, RPL10A, FLT1, ACTB, CSF3, ARL15, RSRP1, IFITM2, ARID4B, SDF2, MAFF, C19orf33, ELN, CMTM8, RPL13A, POLG2, PRKX, PPIB, RASGRP3, NABP1, DEPP1, POLR2A, CHMP4B, CP, RBMS3, TFPI2, GAS6, RPL7A, ATP5IF1, GLG1, C1orf115, LMO2, F8, MGP, RAB27A, GUCY1B1, MAN1A1, MT-ND3, SEC14L1, DUSP1, SOX17, PLK3, ITGA1, CD58, SQSTM1, CALD1, PGM5, HLA-DRB1, PLCB4, CA2, BMPR2, KLF4, ABL2, MYC, TP53I11, PRKCSH, STIP1, SORBS2, TNFRSF10B, ACKR3, TAMALIN, IL33, KPNA4, BCLAF1, CD151, ID1, SMURF2, MECOM, BAZ2B, CSF1, SOCS3, ID2, GGNBP2, KLF2, PFN1, SIPA1L2, ITM2B, HERPUD1, CSNK1A1, LRRC32, TSC22D2, PKP4, RPS8, CNKSR3, LIFR, RPL23, EFNB2, NCOA7, CCT3, STC1, CSRP2, KLF3, FSTL1, CHMP5, RSBN1, S1PR1, ADAMTS6, GCNT2, TIMP3, LAPTM5, FCN3, ROMO1, IFI6, FTL, CAVIN3, NF1, EMP3, SPTAN1, PDLIM1, RPS6, ANGPT2, GAPDH, THSD7A, FGF18, B4GALT1, GRB10, SERPINE1, CFH, MT-ATP6, LITAF, FKBP3, ICAM5, MYO9A, TUBB4B, RPL13
